Source: Rummagene, which extracts columns of genes from supplementary tables. Genes are given as human symbols even where the study used another organism, and not in the table's order.

Genes (42): ACO1 ADSL CHMP4B CHMP5 CHMP6 CLTC CNOT6L COQ6 COX15 CTH FBXL20 FIS1 GCLC GFM1 GOSR1 HGS KAT2B LEO1 MAPK14 MAPRE1 NAA11 PLAA PPP2R1A PPP6C PTPN23 RPE SACM1L SIGMAR1 SLC25A26 SMARCA4 SOD1 STX12 TADA2A UBE2B USP14 VPS13A VPS25 VPS26B VPS29 VPS45 WRNIP1 ZDHHC17
Column: 1471-2164-10-105-S1.xls-106_gene_homologs-Unnamed_2
Caption: the two screens (haploid and homozygous diploid) comprised 306 arsenite-sensitive and 382 cadmium-sensitive mutants. **1**  Additional file 1Gene lists and data used for analysis. Excel sheet containing all gene lists and data used for analysis including As- and Cd-sensitive gene-sets, GO-annotations, FunCat analysis, and human homologues of yeast genes  Click here for file

Paper: PMC2660369
